Source: Rummagene, which extracts columns of genes from supplementary tables. Genes are given as human symbols even where the study used another organism, and not in the table's order.

Genes (9): CHD7, EYA1, GATA3, GNAQ, PAX6, PDE6D, RHO, SIX1, TRPA1
Column: giad023_supplemental_file.docx-13-Unnamed_0
Caption: were similar to the estimated genome sizes based on k-mer (K = 17) analysis (**Supplementary Fig. S1**)  Click here for additional data file

Genes (12): ADAMTS18, AGRN, CA2, EMG1, FBN1, LDLR, LRP1, MMEL1, MMP13, PROS1, SERPINB1, TLR4
Column: giad023_supplemental_file.docx-14-Unnamed_0
Caption: were similar to the estimated genome sizes based on k-mer (K = 17) analysis (**Supplementary Fig. S1**)  Click here for additional data file

Paper: PMC10087013
